Paper: PMC7393978
Gene lists read by software from the paper's tables and supplementary files (Rummagene). Names were converted to human gene symbols, whatever the organism studied; row order is not kept.

Column: fped-08-00414.nxml--Affected_gene1
Caption: the clinical, biochemical, histological, and molecular phenotypes of the presented patients is summarized in **Table 1**  Clinical, biochemical, histological, and molecular characteristics of the studied patientsABCB4ABCB11No pathogenic molecular variants identified in NGS targeted gene panelTJP2CYP27A1DGUOK
Genes (5): ABCB11, ABCB4, CYP27A1, DGUOK, TJP2
